Paper: PMC7403317 (part 6 of 10)
Source: Rummagene, which extracts columns of genes from supplementary tables. Genes are given as human symbols even where the study used another organism, and not in the table's order.

Column: 41598_2020_69905_MOESM5_ESM.xlsx-3_3-Unnamed_4
Caption: MIR205HG and PCAT18 in both cohorts (R > 0.3 p-value < 0.05) (Supplementary data **3.1**)  Supplementary Data 3
Genes (1865): A1BG, A2M, AAAS, AANAT, ABAT, ABCA10, ABCA8, ABCA9, ABCB5, ABCG5, ACACB, ACAD8, ACBD6, ACKR1, ACOT7, ACOXL, ACSL4, ACSM6, ACSS1, ACSS2, ACTN1, ACTN3, ADAM19, ADAM22, ADAM28, ADAM33, ADAM8, ADAM9, ADAMDEC1, ADAMTS15, ADAMTSL5, ADCY1, ADCYAP1, ADCYAP1R1, ADM, ADORA2B, ADPGK, ADPRH, ADSL, AFAP1, AFF3, AFF4, AGAP6, AGAP9, AGR2, AGTPBP1, AHCYL2, AHRR, AHSA1, AIF1, AIF1L, AK7, AK8, AKAP3, AKAP8, AKAP8L, AKR1C4, ALDH16A1, ALDH1B1, ALDH8A1, ALDOC, ALG11, ALMS1, ALOX5AP, ALPK2, ALX4, AMD1, AMPD3, AMT, AMZ2, ANGPT2, ANKAR, ANKFY1, ANKHD1, ANKRD30A, ANKRD30B, ANKS3, ANO8, ANXA1, AOAH, AP1S3, APEX2, APOA5, APOBEC3F, APOC3, APOL5, APOL6, APPBP2, APRT, AQP9, ARFGAP3, ARHGAP12, ARHGAP27, ARHGAP33, ARHGAP8, ARHGAP9, ARHGEF33, ARHGEF38, ARHGEF9, ARID2, ARL4C, ARL6IP6, ARMCX3, ARMCX4, ARMCX5, ARMCX6, ARPC4, ARPC5L, ARRB2, ARSB, ARSG, ART3, ASB14, ASB4, ASB6, ASMT, ASPHD1, ASPNAT, ASS1, ATAD3A, ATF4, ATG2B, ATG4B, ATG9A, ATL3, ATOSB, ATP10D, ATP13A4, ATP1A2, ATP1B3, ATP4B, ATP5MC2, ATP6V1D, ATP7B, ATP8A2, ATP9B, AUH, AUNIP, AURKC, AXIN2, B3GNT7, B3GNT8, B4GALT4, BACE2, BAIAP3, BAMBI, BASP1, BATF2, BAZ2B, BBS5, BCAM, BCAT1, BCL2L14, BEND2, BICD2, BIN2, BMI1, BMP6, BNIPL, BOP1, BPIFB1, BPTF, BRINP3, BRME1, BRWD1, BSND, BST1, BTBD9, BTK, BTN3A2, C10orf62, C11orf42, C16orf86, C16orf90, C1QA, C1QB, C1QC, C1QTNF6, C1QTNF8, C1R, C1orf105, C1orf185, C1orf198, C1orf74, C2, C20orf173, C20orf96, C22orf39, C2orf72, C2orf80, C5, C5AR1, C5orf63, C7, C7orf57, C8orf33, CA9, CACHD1, CACNA1F, CACNG7, CAGE1, CALHM6, CALM3, CALU, CAMK1D, CAMK2B, CAMKMT, CAMSAP1, CAPG, CAPN11, CAPN9, CAPNS2, CAPZB, CASP10, CASP3, CASQ2, CASS4, CATIP, CATSPER2, CATSPER3, CBY1, CCDC146, CCDC148, CCDC158, CCDC178, CCDC24, CCDC30, CCDC33, CCDC39, CCDC40, CCDC7, CCDC71L, CCDC85B, CCDC88C, CCDC90B, CCER2, CCL14, CCL16, CCL4, CCL5, CCNDBP1, CCNG1, CCNO, CCR1, CCR10, CCR3, CD109, CD14, CD163, CD274, CD300C, CD300E, CD33, CD38, CD44, CD58, CD59, CD68, CD74, CD84, CD86, CD96, CDADC1, CDC26, CDC27, CDC42EP1, CDC42SE2, CDCP1, CDH3, CDHR3, CDHR4, CDK5RAP1, CDK5RAP3, CDKAL1, CDKL3, CDO1, CDV3, CEBPB, CELA3B, CEMIP, CENATAC, CEP104, CEP43, CERKL, CERS4, CFAP210, CHAC1, CHKA, CHN2, CHPF, CHRD, CHRDL1, CHRNA1, CHRNA3, CHRNA5, CHST2, CIDEB, CIMAP1B, CIMAP3, CIMIP5, CISD1, CITED1, CITED4, CLCNKA, CLCNKB, CLDN1, CLDN19, CLDN2, CLDN23, CLDN9, CLEC18B, CLEC2B, CLEC3A, CLEC4A, CLEC4E, CLEC5A, CLEC6A, CLEC9A, CLHC1, CLIC1, CLIC4, CLK1, CLN6, CLSTN1, CMBL, CMKLR1, CMTM2, CMTM7, CNIH1, CNOT3, CNTN5, COG3, COG6, COLGALT1, COLQ, COMMD3, COMMD8, COMT, COPS8, COQ2, CORO1C, CORO2B, COTL1, COX14, COXFA4L3, CP, CPA1, CPA5, CPB1, CPEB2, CPM, CR1, CRB3, CREB3L2, CREBL2, CRIP3, CRLF2, CRTC1, CRY2, CRYM, CSAD, CSF1R, CSF2RB, CSK, CSNK1E, CSRNP3, CSTB, CSTL1, CSTPP1, CTDNEP1, CTNNA3, CTNNBL1, CTNS, CTPS2, CTRB2, CTSA, CTSB, CTSL, CTSS, CTSW, CTSZ, CTTNBP2NL, CXCL1, CXCL11, CXCL16, CXCL8, CXCR6, CYB561A3, CYB5R2, CYBA, CYBB, CYLC1, CYP21A2, CYP24A1, CYP2A6, CYP2B6, CYP2C9, CYP2F1, CYP2S1, CYP3A5, CYP4B1, CYP4F2, CYP4X1, CYP7B1, CYREN, CYRIA, CYTH1, CYTH4, CYTIP, CYTL1, DAB2IP, DACH1, DAG1, DAGLA, DAPK1, DAPP1, DCAF16, DCBLD1, DCDC1, DCDC2, DCHS2, DCST1, DDX5, DDX54, DEFB126, DEFB134, DEFB135, DENND10, DENND3, DENND4C, DERL3, DESI1, DFFA, DGKH, DHPS, DHRS12, DHX34, DIO3, DIS3, DISP1, DIXDC1, DMRTC2, DMTF1, DNAH11, DNAH17, DNAH7, DNAI1, DNAI3, DNAJA4, DNAJC11, DNAJC12, DNAJC22, DNAJC6, DNAL4, DNER, DOCK6, DPEP2, DPPA4, DPY19L3, DPYS, DRAM1, DRC12, DRG1, DRP2, DSE, DTX1, DTX3, DUSP15, DUSP29, DYNC1I2, DYNC2LI1, DYNLRB2, DZANK1, E2F2, E2F6, ECHDC2, EDEM2, EEF1G, EFCAB5, EFHC1, EFNA5, EGFL6, EIF2A, EIF2B4, EIF2B5, EIF3D, EIF4EBP1, EIF4ENIF1, EIF5A, ELAVL2, ELFN2, ELN, ELSPBP1, EME2, EMILIN2, ENDOG, ENO1, ENTREP1, EPHA2, EPHX3, EPS15L1, ERBB4, ERCC5, ERICH2, ERLIN1, ERRFI1, ESCO1, ESRRG, ESYT3, ETNK2, ETV7, EVI2A, EVI2B, EVPL, EVPLL, EXOC2, F10, F7, FAAH, FADS3, FAM120A, FAM120B, FAM13A, FAM184B, FAM185A, FAM193B, FAM216A, FAM221A, FAM25A, FAM3B, FAM3C, FAM43B, FAM81B, FANK1, FAR1, FAT1, FBXO11, FBXO36, FBXO6, FCAR, FCER1A, FCER1G, FCGR1A, FCGR2A, FCGR2B, FCGR2C, FCGR3B, FCRL5, FEM1A, FER1L5, FERMT3, FES, FGF8, FGFR1OP2, FGFR3, FIMP1, FJX1, FKBP15, FLOT2, FLRT3, FLVCR2, FMNL1, FMO5, FNDC1, FNDC3B, FNDC9, FOSL1, FOXA3, FOXD4, FOXD4L6, FOXI3, FOXK2, FOXL1, FOXN3, FOXRED2, FPR1, FPR2, FPR3, FRA10AC1, FREM1, FRMD1, FRMD3, FRMD4A, FSCN1, FUOM, FURIN, FXYD7, FYB1, FZD9, GABBR2, GABRG2, GABRP, GAD1, GADD45A, GALNT13, GALNTL5, GAS2L2, GATA2, GATAD1, GBA1, GBP1, GBP3, GBP4, GBP5, GBP7, GCH1, GCNT1, GDPD3, GDPD5, GGACT, GGTLC2, GIGYF1, GIGYF2, GIT1, GJB1, GJB7, GK2, GKAP1, GKN2, GLE1, GLIPR2, GLRA3, GLS2, GMPS, GNGT1, GNLY, GNMT, GNPDA1, GNPTAB, GNRH2, GOLPH3, GPALPP1, GPAM, GPANK1, GPATCH2, GPD1, GPER1, GPR137, GPR157, GPR171, GPR37, GPR82, GPR84, GPRASP1, GPRASP2, GPRC5C, GPRC5D, GPRIN1, GPRIN3, GRAMD1B, GRB7, GRIA2, GRIK4, GRIN2C, GRK6, GRK7, GRM7, GRTP1, GSDMC, GSG1, GSTM3, GTF2E1, GTF2F2, GTF2H2, GTF2IRD2, GTF2IRD2B, GTF3C4, GTF3C5, GTSE1, GXYLT1, GXYLT2, GZMB, GZMH, H2AC13, H2AC16, H4C7, HAL, HAPLN3, HAPSTR1, HARBI1, HAS3, HAVCR2, HBA1, HBA2, HBB, HCK, HCST, HEMK2, HES2, HGD, HHATL, HIBCH, HIF1A, HIF3A, HLA-C, HLA-DOB, HLA-DQA2, HLA-DRA, HLA-DRB1, HLA-E, HLA-F, HMGCS2, HMGXB3, HNF4A, HNRNPH1, HOATZ, HOXD3, HPSE, HRCT1, HRH1, HSFX1, HSFX2, HSPA6, HSPB9, HTATIP2, ICA1, ICA1L, ICAM1, ICMT, IDO1, IFI30, IFNA10, IFNAR2, IFNG, IFT22, IGBP1, IGF2BP2, IGFBP3, IGFL1, IGSF6, IL10RA, IL12RB2, IL15RA, IL17RA, IL17RD, IL18, IL1B, IL1RAP, IL21R, IL22RA2, IL2RA, IL2RG, IL32, IL33, IL4I1, IL7, ILKAP, ILRUN, INHA, INHBC, INPP5B, INPP5J, INTS6, INTU, INVS, IPMK, IQCE, IQCF1, IQCF5, IQCN, IRAK2, IRF4, IRX5, IRX6, ITGAE, ITGAM, ITGAX, ITGB2, ITGB7, ITGB8, ITIH4, ITPR3, ITSN1, IZUMO2, JAG2, JMJD7, JOSD1, JUND, KANSL3, KAT6B, KAT8, KCNJ11, KCNJ13, KCNJ15, KCNK15, KCNMB3, KCNN4, KCNS1, KCTD3, KCTD5, KDELR3, KDM4B, KDM5B, KIAA0930, KIAA1328, KIAA2013, KIDINS220, KIF16B, KIR2DL1, KIR2DL4, KIR3DL1, KIZ, KL, KLHDC7B, KLRB1, KLRD1, KPTN, KRIT1, KRT40, KRT71, KRT81, KRTAP10-4, KRTAP12-1, KRTAP12-2, KRTAP13-3, KRTAP16-1, KRTAP20-2, KRTAP4-1, KRTAP4-12, KRTCAP3, KYNU, L1CAM, L3MBTL1, LACC1, LACTB, LAIR1, LAIR2, LAMC2, LAPTM5, LARP6, LAT2, LCE2A, LCE2C, LCE5A, LCN8, LCN9, LCP2, LDHA, LEAP2, LELP1, LEMD1, LENG8, LGALS1, LGALS3BP, LGR5, LHFPL2, LIF, LILRB1, LILRB2, LILRB3, LIMK2, LIMS1, LMAN1, LMBR1L, LMF2, LMO4, LONRF2, LPCAT4, LPGAT1, LPIN3, LRFN4, LRG1, LRIT3, LRRC25, LRRC31, LRRC37A, LRRC37A2, LRRC37A3, LRRC46, LRRC47, LRRC61, LRRC8C, LRRK1, LRRTM2, LTO1, LUC7L3, LURAP1L, LUZP2, LXN, LY6G6F, LY6K, LY75, LY96, LYN, LYPD5, LYPD8, LYSMD2, MAB21L1, MACROD1, MACROD2, MAEA, MAF1, MALRD1, MAN2A1, MAP2K1, MAP2K3, MAP7D3, MAPK1, MAPK10, MAPK1IP1L, MARK4, MAT2A, MATN2, MAU2, MBTD1, MCAT, MCCD1, MCM5, MCRS1, MDFIC, MDM4, ME2, MEAF6, MED25, MED4, MEI1, MERTK, MEST, MET, METTL23, MEX3C, MFNG, MFSD12, MFSD8, MGAT4B, MGAT5, MICALL1, MIEF1, MIF, MIIP, MIP, MKS1, MLF1, MLKL, MLLT1, MMP1, MMP12, MMP26, MMP8, MMP9, MOB3B, MOCOS, MON2, MORC2, MORC4, MORF4L2, MOSMO, MPHOSPH8, MPPED2, MPST, MPZL2, MRAP, MRAS, MRPS18B, MRTFA, MRTFB, MRTO4, MSANTD3, MSI2, MST1, MSX1, MT1E, MT1H, MT1M, MT2A, MT4, MTA3, MTHFD1L, MTMR11, MTRF1L, MUC16, MUC4, MUC6, MYC, MYG1, MYL4, MYO15B, MYO1E, MYO5A, MYOC, MYSM1, MZF1, NAA16, NACC2, NADK, NAGA, NANOG, NAPB, NBPF11, NBPF14, NBPF15, NBPF3, NBPF4, NBPF6, NBPF8, NCAPD3, NCCRP1, NCF1, NCF2, NCK1, NCOA1, NCOA6, NCOR1, NDRG1, NDUFA1, NDUFA6, NDUFAF5, NECAB2, NECAP2, NEK5, NELFB, NF2, NFAM1, NFE2, NFIL3, NFKB2, NFKBIA, NFKBIE, NHLRC3, NHSL1, NIBAN2, NIPAL1, NISCH, NKAIN1, NKG7, NKX2-2, NLGN3, NLN, NLRP13, NLRP14, NOC2L, NOL9, NOLC1, NOP16, NOSTRIN, NOTCH1, NPC1, NPC2, NPEPL1, NPIPA7, NPIPB15, NPLOC4, NPR3, NR0B1, NR2E3, NRBF2, NRIP2, NRP2, NRSN1, NSD1, NSMF, NSUN3, NT5C2, NTAN1, NTMT1, NUFIP1, NUGGC, NUMB, NUP50, NXN, OBI1, OCA2, OCM, ODF2, OLFML2B, OPN3, OR10H1, OR14A16, OR1L6, OR2B2, OR2C3, OR2H1, OR2J3, OR2T29, OR2T34, OR2T5, OR4D9, OR4Q3, OR51E2, OR52N5, OR56B4, OR6B3, OR6M1, OSM, OTOA, OVOL2, OXLD1, OXSM, P2RX1, P2RY6, PAAF1, PABIR2, PABPC1L, PABPC1L2B, PADI2, PADI3, PALM, PALM2AKAP2, PAN2, PARVB, PASK, PAX1, PAX2, PCCA, PDCD10, PDCD1LG2, PDE10A, PDE2A, PDE4D, PDZK1, PEAK3, PELI2, PERP, PES1, PET117, PEX11G, PFDN5, PFKP, PFN1, PGA3, PGA4, PGAM4, PGAP4, PGK1, PHETA2, PHF5A, PHGR1, PHOX2A, PHYHD1, PHYHIPL, PIBF1, PIH1D2, PIK3AP1, PIK3C2A, PIK3CB, PIK3CD, PIK3CG, PIK3R2, PILRB, PITPNB, PITX3, PKD1L1, PKIB, PKP1, PLA2G15, PLA2G4F, PLA2G7, PLA2R1, PLAAT5, PLAU, PLAUR, PLCD4, PLD1, PLEKHG4, PLEKHH2, PLEKHN1, PLEKHO2, PLET1, PLG, PLGLB1, PLGLB2, PLIN1, PLOD1, PLOD2, PLP2, PLSCR1, PLTP, PLXNB2, PMEL, PML, PNP, PNPLA7, PNRC1, POLR3G, PON1, POTEC, POTED, POTEE, POTEF, POTEG, POTEH, POTEI, POTEM, PPARD, PPARG, PPBP, PPID, PPIP5K2, PPP1R14C, PPP1R18, PPP1R1C, PPP2R1A, PPP2R5B, PPP3CA, PPRC1, PPWD1, PRAMEF12, PRAMEF19, PRAMEF26, PRDM1, PRDM5, PRDX4, PREPL, PRH2, PRICKLE3, PRKAR1A, PRKCE, PRKCI, PRMT2IP, PRNP, PROB1, PROM1, PRP4K, PRR11, PRR14L, PRR22, PRRG1, PRRX2, PRSS12, PRSS55, PRSS57, PRXL2C, PSAP, PSMB5, PSMB7, PSMC3IP, PSMC5, PSMD7, PTAFR, PTBP3, PTGER2, PTGS1, PTK2B, PTOV1, PTPN22, PTPRQ, PTPRT, PUS3, PUS7, PVR, PWWP2A, PWWP3B, PXDC1, PXMP4, PZP, QSOX2, QTGAL, QTMAN, QTRT1, RAB11FIP3, RAB26, RAB27A, RAB28, RAB35, RAB40B, RAB42, RAB9B, RABEP1, RAC3, RAI14, RALGAPA1, RALGAPA2, RALGDS, RALGPS2, RANGAP1, RAP1A, RAP2B, RAPGEF3, RAPGEFL1, RASA2, RASD2, RASGEF1B, RASGRF1, RASIP1, RASSF4, RASSF6, RBBP7, RBBP8, RBFOX3, RBM14, RBM26, RBM41, RBM45, RBM5, RBM6, RBMS1, RCAN3, RCC1, RCN1, RDH10, RDH11, RDH13, RECQL, RGL4, RGPD8, RGS10, RGS22, RGS4, RHBDF2, RHBDL1, RHOF, RHOG, RHOV, RHPN2, RIBC1, RIBC2, RIGI, RILP, RIMBP3, RIMS1, RIN3, RIOK1, RIPK2, RIPPLY2, RIPPLY3, RITA1, RLN1, RLN3, RMDN2, RNASE2, RND2, RNF13, RNF130, RNF180, RNF19B, RNF2, RNF20, RNF207, RP1, RPA2, RPA4, RPL22, RPS19BP1, RPS6KA1, RPUSD1, RRH, RRP7A, RRS1, RSPO4, RUFY3, RUNX3, RYR1, S100A12, S1PR3, SACK1G, SAFB2, SAMD15, SAMM50, SAMSN1, SAP25, SBSPON, SCAF1, SCAF11, SCAF8, SCARF1, SCGB1D1, SCGB1D4, SCGB2B2, SCN3A, SCN4A, SCO2, SCP2, SCRN2, SCUBE2, SCYL3, SDF2L1, SECTM1, SEL1L3, SELPLG, SEMA3E, SEMA4D, SEMA7A, SETD4, SF3B1, SFMBT2, SFN, SFPQ, SFRP1, SFXN5, SGPL1, SGPP1, SGTB, SH2D1B, SH2D6, SH3BGRL2, SH3BGRL3, SH3BP1, SH3PXD2B, SHC2, SHE, SHISA3, SHISA8, SHLD1, SHOX2, SIGLEC14, SIGLEC9, SIN3B, SIRPA, SKAP2, SKP1, SLAMF8, SLC15A3, SLC15A4, SLC16A1, SLC16A12, SLC16A3, SLC17A3, SLC18A2, SLC19A2, SLC1A3, SLC20A1, SLC22A12, SLC22A25, SLC23A1, SLC25A14, SLC25A16, SLC25A19, SLC25A21, SLC25A29, SLC26A3, SLC26A8, SLC2A11, SLC2A12, SLC2A5, SLC2A6, SLC35B3, SLC35E4, SLC36A2, SLC36A3, SLC38A11, SLC38A8, SLC39A14, SLC39A5, SLC39A8, SLC3A2, SLC41A2, SLC43A3, SLC44A2, SLC4A10, SLC52A2, SLC5A11, SLC6A7, SLC6A9, SLC7A13, SLC7A5, SLC7A7, SLC7A9, SLC9A4, SLC9A5, SLC9A6, SLCO2B1, SMAD6, SMARCA1, SMARCC2, SMC1B, SMIM22, SMPDL3B, SMS, SMYD3, SNCAIP, SNRNP48, SNRNP70, SNX10, SNX20, SOCS3, SOD2, SOD3, SOX13, SP5, SPAG17, SPAG4, SPATA6L, SPDYE1, SPDYE2, SPECC1, SPEF2, SPICE1, SPINK4, SPMAP2, SPMIP8, SPP1, SPRYD7, SPSB1, SPX, SPZ1, SRGN, SRP14, SRPK1, SRR, SRRT, SRSF6, SRSF7, SSBP2, SSH1, SSU72, ST13, ST14, ST6GAL1, ST6GALNAC5, ST8SIA1, ST8SIA4, STAC, STEAP3, STEEP1, STK32C, STK36, STK38, STOM, STON2, STRADB, STX11, SUCLA2, SUCNR1, SUGP1, SUGP2, SULT1A2, SUOX, SUPT20H, SURF2, SURF4, SYNJ1, SYNPO, SYTL4, SYTL5, SZRD1, TAF1, TAF1B, TAGAP, TAGLN2, TAP2, TARBP2, TAS2R1, TAS2R13, TAS2R40, TAS2R41, TASP1, TAT, TATDN1, TBC1D1, TBC1D25, TBX19, TCEAL1, TCERG1L, TCF20, TCN2, TDO2, TDRD3, TECTA, TEKT2, TEX13A, TEX261, TEX35, TFPT, TFRC, TGFBR1, TGM2, THBS4, THEMIS2, THRSP, THSD1, THSD7A, THSD7B, THYN1, TICAM2, TIGD1, TIMM22, TJP3, TKT, TLCD1, TLCD4, TLK1, TLK2, TLR1, TLR2, TLR4, TM4SF1, TMC7, TMEM102, TMEM131L, TMEM139, TMEM140, TMEM150B, TMEM150C, TMEM156, TMEM176A, TMEM176B, TMEM210, TMEM39B, TMEM43, TMEM50A, TMEM51, TMEM65, TMEM67, TMEM98, TMPRSS6, TNF, TNFAIP3, TNFRSF12A, TNFRSF1B, TNFRSF9, TNFSF13B, TNIP1, TNIP3, TNPO3, TNRC18, TNRC6A, TNXB, TOM1, TOMM22, TOR1B, TOX, TP53AIP1, TP53BP1, TP53INP2, TP73, TPD52L1, TPH2, TPR, TPRG1, TPRG1L, TPRX1, TPST2, TRABD, TRAF2, TRAF3, TRAPPC12, TREM1, TREML1, TRIB2, TRIM10, TRIM13, TRIM14, TRIM3, TRIM47, TRIM52, TRIM67, TRIM74, TRIOBP, TRIP12, TRMT9B, TRPV1, TSNARE1, TSPAN14, TSPAN4, TSPO, TSPYL4, TSR1, TTC14, TTC28, TTC33, TTC6, TTLL12, TTLL7, TTLL9, TUT7, TXN, TXNRD1, TYROBP, UBALD2, UBASH3B, UBD, UBE2QL1, UGGT2, UGT2B28, UGT2B4, UGT8, ULBP3, ULK4, UNG, UPK1A, UPK3B, UQCC1, USHBP1, USO1, USP51, UXS1, VAMP3, VAV2, VCAM1, VGLL1, VKORC1, VLDLR, VN1R1, VN1R3, VPS13B, VPS26A, VPS8, VSIG4, VWA3A, VWA7, VWA8, VXN, WARS1, WBP1, WBP2, WDFY2, WDR45B, WDR5, WDR93, WNT3A, WWTR1, XRCC6, XRN1, YAF2, YPEL2, YWHAB, YWHAH, ZBED4, ZBED6, ZBTB37, ZBTB7C, ZC2HC1B, ZC3H11D, ZC3H13, ZDHHC11, ZDHHC11B, ZDHHC12, ZDHHC17, ZDHHC18, ZDHHC8, ZFC3H1, ZFP14, ZFP2, ZFP92, ZFYVE16, ZIC4, ZIM3, ZKSCAN1, ZKSCAN5, ZMAT5, ZMYM2, ZMYM4, ZMYND10, ZNF100, ZNF107, ZNF114, ZNF133, ZNF135, ZNF136, ZNF138, ZNF141, ZNF160, ZNF17, ZNF177, ZNF19, ZNF20, ZNF207, ZNF211, ZNF225, ZNF226, ZNF234, ZNF254, ZNF256, ZNF264, ZNF275, ZNF30, ZNF302, ZNF320, ZNF324, ZNF324B, ZNF329, ZNF335, ZNF337, ZNF346, ZNF415, ZNF416, ZNF418, ZNF419, ZNF429, ZNF430, ZNF432, ZNF433, ZNF436, ZNF438, ZNF44, ZNF440, ZNF441, ZNF443, ZNF468, ZNF491, ZNF492, ZNF493, ZNF500, ZNF502, ZNF506, ZNF513, ZNF525, ZNF528, ZNF529, ZNF534, ZNF544, ZNF548, ZNF551, ZNF552, ZNF554, ZNF555, ZNF559, ZNF560, ZNF563, ZNF564, ZNF565, ZNF573, ZNF577, ZNF578, ZNF580, ZNF582, ZNF583, ZNF584, ZNF586, ZNF587, ZNF589, ZNF595, ZNF596, ZNF599, ZNF600, ZNF606, ZNF610, ZNF611, ZNF613, ZNF615, ZNF618, ZNF620, ZNF625, ZNF626, ZNF649, ZNF653, ZNF675, ZNF678, ZNF69, ZNF692, ZNF700, ZNF714, ZNF721, ZNF726, ZNF729, ZNF736, ZNF737, ZNF763, ZNF764, ZNF772, ZNF773, ZNF776, ZNF785, ZNF790, ZNF792, ZNF799, ZNF805, ZNF808, ZNF813, ZNF814, ZNF816, ZNF823, ZNF83, ZNF836, ZNF841, ZNF846, ZNF875, ZNF888, ZNF91, ZNF92, ZNF99, ZSCAN18, ZSCAN32, ZSCAN4, ZSCAN9

Column: 41598_2020_69905_MOESM5_ESM.xlsx-3_3-Unnamed_8
Caption: MIR205HG and PCAT18 in both cohorts (R > 0.3 p-value < 0.05) (Supplementary data **3.1**)  Supplementary Data 3
Genes (1392): ABCA12, ABCA13, ABCA5, ABCB7, ABCC4, ABCC6, ABCD3, ABHD4, ABHD8, ABLIM3, ACAD8, ACCS, ACOT8, ACOX3, ACOXL, ACP2, ACVR1B, ADAMTS4, ADCK2, ADCY6, ADCY9, ADCYAP1, ADD1, ADNP, ADNP2, ADORA2A, ADPRHL1, ADSS1, AFF4, AGBL4, AGMO, AHCYL1, AHRR, AIG1, AIM2, AKAP1, AKAP11, AKAP19, AKAP4, AKR1E2, AKT2, ALDH1L2, ALG3, ALKBH3, ALPI, AMFR, AMPD1, AMT, AMTN, ANAPC4, ANGPT4, ANKHD1, ANKRA2, ANKS4B, AP1G1, APBB1, APBB2, APOC1, APOE, AQP5, AQP7, ARFGAP1, ARFGAP2, ARFIP1, ARFRP1, ARHGAP28, ARHGAP32, ARHGAP33, ARHGEF12, ARHGEF7, ARID5A, ARL2, ARL5A, ARL9, ARMS2, ARSB, ASB18, ASH1L, ASRGL1, ASXL1, ATCAY, ATF7, ATG14, ATG2B, ATG9B, ATOH1, ATP1B3, ATP6V0A1, ATP7A, ATP9A, ATRX, ATXN10, ATXN1L, AVIL, B3GAT2, B4GALT2, BAIAP2L2, BAMBI, BATF2, BAX, BBLN, BCAM, BCAS4, BCKDK, BCO2, BHLHA15, BHLHA9, BIRC6, BKGD, BLID, BMAL1, BMP8B, BPHL, BPI, BPY2B, BPY2C, BRAF, BRAP, BRCA2, BRWD1, BTBD9, BTG1, C16orf96, C1QA, C1orf50, C21orf140, C2CD4D, C4orf50, C5orf24, C7orf33, C9orf43, C9orf50, C9orf85, CA6, CABP4, CACNA1A, CACNA1C, CACNA1S, CALML4, CALML5, CALY, CAMTA1, CARS2, CAST, CBLL2, CCDC122, CCDC171, CCDC22, CCDC27, CCDC86, CCDC89, CCIN, CCL1, CCL19, CCL2, CCL3L1, CCL3L3, CCL4L2, CCL7, CCL8, CCNL2, CCR2, CCR4, CCR5, CCRL2, CCT4, CD180, CD19, CD27, CD28, CD300LF, CD37, CD5, CD6, CD68, CD72, CD79A, CD79B, CD83, CD99L2, CDC16, CDC42, CDC42BPB, CDC42EP1, CDH1, CDH22, CDIP1, CDK5R1, CDK8, CDRT15, CEBPZOS, CEP44, CEPT1, CES2, CETP, CFAP97D1, CFB, CFDP1, CFP, CGN, CHCHD10, CHD6, CHD8, CHGA, CHIT1, CHMP4B, CHPT1, CHRNB2, CHST12, CHST13, CHST4, CIC, CIMAP1A, CKAP4, CLASP2, CLCN3, CLDN1, CLDN14, CLEC19A, CLEC2D, CLGN, CLK3, CLN8, CLPSL2, CLVS1, CMIP, CMTM8, CNOT6, CNOT8, CNPPD1, CNPY3, COA5, COCH, COG4, COL4A5, COMMD4, COMMD8, COPB2, CPE, CPLANE1, CPNE5, CPNE8, CR1, CRCT1, CREB3L2, CREB3L3, CREBZF, CRHBP, CRMP1, CRYZL1, CSAD, CSKMT, CSN3, CSNK1A1, CSRP3, CST8, CSTPP1, CT47A10, CT47A9, CTCF, CTNNA1, CTNS, CTSE, CUL4A, CUL4B, CUX1, CWC25, CXCL11, CXCR3, CXXC5, CYGB, CYP17A1, CYP27B1, CYP4F8, CYYR1, DBX1, DCAF6, DCAF8, DCC, DCD, DCLRE1C, DCUN1D2, DCUN1D3, DDX3X, DDX3Y, DDX46, DEFA5, DEFB103A, DEFB103B, DEFB104B, DEFB132, DERL2, DERL3, DGCR6, DHCR24, DHDH, DHRS1, DHRSX, DHX15, DHX33, DIDO1, DIP2A, DIP2B, DIP2C, DLX4, DLX5, DMPK, DNAJC10, DNAJC13, DNAJC2, DNAJC21, DNAJC27, DNAJC5, DNER, DOK3, DOK7, DPEP1, DPH1, DPH3, DRD1, DRGX, DST, DTHD1, DUSP16, DYNC1H1, DYRK4, E4F1, EBI3, ECI1, EDC3, EDEM2, EEF1B2, EFTUD2, EIF1, EIF3J, EIF4E2, EIF4EBP1, EIF4G3, ELANE, ELAVL4, ELF2, ELFN1, ELK4, ELL3, ELMO2, ELMOD2, ELMOD3, ELOVL1, ELOVL5, EMP2, ENDOD1, ENGASE, EOMES, ERCC6, ERICH1, ERMN, ESR1, ESS2, ESX1, ETF1, ETFA, ETV4, EVI2B, EVX2, EXOC3, EXOC3L1, EXOC8, F2, F5, FABP5, FABP7, FABP9, FAIM2, FAM114A2, FAM117A, FAM156A, FAM156B, FAM209A, FAM222B, FAM229A, FAM43B, FAM47A, FAM50B, FAM78B, FAM86B1, FAM86B2, FARSB, FBXL17, FBXO25, FBXO4, FBXO42, FBXW11, FCN3, FCRL5, FCRLB, FCSK, FDCSP, FER, FEZF1, FGF11, FGF13, FGF6, FHL3, FIBCD1, FICD, FKBP11, FKBP15, FLRT1, FLVCR2, FNIP1, FOXB2, FOXC1, FOXE1, FOXF1, FOXG1, FOXL2, FOXR1, FSCN1, FSTL3, FTL, FTMT, FUBP1, FUS, FYTTD1, FZD8, FZR1, GABARAP, GABARAPL2, GABPB2, GABRR2, GAGE12F, GALNT13, GALNT14, GALNT2, GALNT3, GARIN5A, GATA6, GCA, GCM1, GFAP, GGN, GHRL, GID8, GLIPR2, GMEB2, GMPR, GNAQ, GNB1, GOLGA6L1, GOLGA6L6, GOLGB1, GOSR2, GPKOW, GPNMB, GPR85, GPSM3, GPX7, GREB1, GREB1L, GREM2, GRID2IP, GRIFIN, GRM8, GRTP1, GSDMB, GSE1, GTF3A, GTF3C1, GTSF1, H1-7, HAPLN3, HAPSTR1, HARS1, HARS2, HAS1, HCN1, HDAC11, HDAC3, HDGFL1, HEATR6, HEATR9, HECTD1, HELB, HELT, HEPN1, HES5, HHLA1, HIF1AN, HIP1, HIPK2, HJV, HMBOX1, HMG20A, HMGCS1, HMGN1, HMGXB3, HMX2, HNRNPA1, HNRNPA2B1, HNRNPAB, HNRNPD, HNRNPH1, HNRNPK, HNRNPL, HP, HPDL, HPN, HPSE, HRC, HS3ST2, HS6ST2, HSD17B4, HSF5, HSPD1, HSPH1, HTR5A, HTT, HUNK, ICAM2, ICAM4, IDH2, IFI16, IFIH1, IFIT2, IFITM2, IFITM5, IFNA21, IFNE, IFNL3, IFT122, IFT46, IGH, IGIP, IGLL1, IGLL5, IGSF6, IKBIP, IKBKE, IKZF3, IL10, IL20RA, IL4I1, IL5RA, ING2, INPPL1, IP6K1, IP6K2, IQSEC2, IRF4, IRF5, IRGC, IRS2, ISCU, IST1, ITGA6, ITPKC, JSRP1, KANSL3, KBTBD8, KCNA3, KCNF1, KCNG2, KCNH3, KCNH6, KCNIP4, KCNJ8, KCNK13, KCNK2, KCNN2, KCNN3, KCNQ3, KCNQ4, KCTD3, KCTD8, KDM3B, KDM4B, KDM6A, KHDRBS3, KIF13A, KIF1B, KIF3A, KLF1, KLF9, KLHL27, KLHL35, KLK1, KLRG1, KLRG2, KNG1, KPNA1, KRT15, KRT33B, KRTAP1-3, KRTAP15-1, KRTAP19-1, KRTAP20-1, KRTAP4-3, KRTDAP, L3HYPDH, L3MBTL2, LAG3, LAMA3, LAMP1, LAMP3, LAX1, LBX2, LCE2B, LCE2D, LEMD1, LENG9, LGALS1, LGALS2, LGALS9, LGALS9B, LGALS9C, LGMN, LHFPL2, LHX6, LILRB3, LIMCH1, LIME1, LIN7A, LIPC, LLPH, LMAN2L, LMNA, LMO1, LMO4, LOXL4, LPIN3, LPL, LRBA, LRIG3, LRRC18, LRRC19, LRRC24, LRRC61, LRRN4, LSM10, LSM11, LSM14A, LSM14B, LSM2, LTA, LTBP3, LY9, LYPD2, LYZ, LYZL1, LZTS1, MAB21L2, MACROH2A1, MADD, MAFA, MAGEB3, MAL, MAPK3, MAPK8IP3, MAPRE2, MAPRE3, MARCHF5, MARCHF6, MARS2, MAST1, MATCAP1, MATR3, MBOAT2, MBTPS1, MCC, MED1, MED12L, MEI1, METTL1, METTL21A, METTL25B, MIOX, MIS12, MLH3, MLLT1, MLX, MMP9, MON1A, MON1B, MORF4L2, MR1, MRGPRX2, MRM1, MRPL22, MRPL34, MRPL45, MRPS18B, MRPS2, MRPS24, MS4A1, MSC, MSH3, MSRB1, MST1R, MT1B, MT1HL1, MT2A, MT4, MTA3, MTERF2, MTG2, MTHFS, MTMR1, MTNR1B, MUC12, MUC5B, MX2, MYBBP1A, MYBL1, MYCN, MYH13, MYH4, MYH7, MYL6, MYL7, MYLIP, MYOD1, MZB1, N4BP2, NAA11, NACAD, NANOG, NCF1, NCKAP5L, NCMAP, NCOA7, NDUFB2, NDUFS6, NEB, NECAB3, NEK1, NEURL3, NF1, NFAM1, NFE2L3, NFRKB, NIBAN3, NIPBL, NIT1, NKIRAS2, NKPD1, NKX2-4, NKX2-8, NKX3-2, NLE1, NLRC4, NLRP7, NME2, NMUR2, NOAZFP, NOL3, NOL6, NOS3, NOTCH2, NPHP3, NPM3, NPPA, NPSR1, NPW, NPY1R, NRG3, NRROS, NRXN2, NSD1, NSUN4, NT5DC3, NT5M, NUDT1, NUDT16L1, NUGGC, NUMA1, NUP62, NWD1, OAS1, OAS2, OAS3, OASL, ODAD1, ODAM, OLIG1, OPRD1, OR10A2, OR10A4, OR10H4, OR10K1, OR11G2, OR11H6, OR11H7, OR1D4, OR2G6, OR2J1, OR2T8, OR3A2, OR3A3, OR4C13, OR4C46, OR4C5, OR4K1, OR51E1, OR52A5, OR52I2, OR56A5, OR5B2, OR5B21, OR5B3, OR5H2, OR9A4, ORAI1, OSBPL5, OSBPL8, OSCAR, OTOP2, P2RX1, P2RY10, P2RY2, P2RY8, PABPC1, PABPC3, PAF1, PAK4, PANK3, PAOX, PAPOLG, PARN, PARP4, PARVA, PATL2, PAX5, PAX8, PBX1, PCBD2, PCCA, PCID2, PCM1, PCMTD2, PCSK9, PCYT1B, PDK1, PDK2, PDPR, PDS5A, PDXDC1, PECAM1, PEMT, PES1, PEX11A, PEX19, PEX3, PEX7, PFN1, PGPEP1L, PHB1, PHF13, PHF2, PHF20, PHF23, PHLDA1, PHLPP2, PI4KB, PIGG, PIK3R4, PIK3R5, PILRA, PIM2, PIP5K1B, PITPNA, PITX1, PKLR, PLA2G7, PLAAT3, PLBD2, PLD5, PLD6, PLEKHG7, PLEKHH1, PLEKHS1, PLIN4, PLSCR3, PM20D1, PMVK, PNPT1, POFUT2, POLE3, POLR2J, POLR3G, POMP, POU2AF1, POU2F2, POU4F1, PPDPF, PPFIA3, PPIL6, PPP1R12B, PPP1R18, PPP1R3D, PPP2CA, PPP2CB, PPP6R2, PRAF2, PRB1, PRB2, PRDM8, PRELID2, PRKAR1A, PRKAR2A, PRKCE, PRMT7, PRMT9, PROC, PROCR, PRPF6, PRPH2, PRPS2, PRR27, PRR9, PRRT4, PRSS27, PRY, PSMB3, PSMC2, PSMD11, PSMD14, PSME3, PSMF1, PSMG2, PTGIR, PTGR1, PTMA, PTP4A1, PTPRN2, PTRH1, PUS1, PVALB, PXMP4, PYGO2, QRFPR, RAB22A, RAB26, RAB33B, RAB3IP, RAB40A, RAB4A, RAB5B, RAD54L2, RANBP9, RAP1B, RAP2B, RAPGEF6, RASGRP1, RASGRP3, RASSF6, RBBP7, RBM42, RCOR1, RELCH, REV1, RFC1, RFPL3, RFX3, RGS11, RHEX, RHO, RHOQ, RHOU, RING1, RIOK1, RIPK1, RMND5B, RNASEK, RNF113B, RNF13, RNF133, RNF187, RNF40, RPF2, RPL19, RPL23, RPL23A, RPL27, RPL28, RPL37A, RPL6, RPS12, RPS27A, RPS5, RTF2, RTP5, RUNX2, RXFP4, RXRA, RYK, SACK1G, SAFB, SAFB2, SAMD12, SAP30L, SASH1, SATB1, SBF2, SC5D, SCAPER, SCCPDH, SCGB1A1, SCGB2B2, SCLY, SCML1, SCNN1A, SCOC, SCRT1, SCUBE2, SDF2, SDHA, SDR42E2, SEC11C, SECTM1, SELL, SERPINA1, SERPINA3, SERPINB6, SERPIND1, SERPINE2, SERTAD3, SESTD1, SETD2, SETDB2, SF3A1, SF3B2, SFMBT2, SH3BGR, SH3BGRL3, SHH, SHISA3, SHROOM1, SHROOM2, SIAH2, SIGLEC1, SIGLEC16, SIK3, SIN3B, SIPA1L3, SIRPB1, SIX3, SKIDA1, SLAIN1, SLAMF6, SLAMF7, SLC10A1, SLC13A4, SLC17A1, SLC1A4, SLC22A10, SLC22A24, SLC23A1, SLC25A24, SLC25A39, SLC26A6, SLC2A4RG, SLC30A9, SLC35B1, SLC35D1, SLC35E2B, SLC35G3, SLC35G6, SLC41A1, SLC43A2, SLC43A3, SLC49A4, SLC4A11, SLC4A4, SLC51B, SLC7A2, SLC9A5, SLC9D1, SLFN5, SMAD2, SMARCA5, SMC1A, SMC5, SMIM18, SMIM22, SMIM24, SMPDL3A, SNAP23, SNRNP48, SNTB2, SNX19, SNX32, SNX4, SOCS6, SORCS2, SOX6, SOX8, SP2, SPAG1, SPAG4, SPATA18, SPATA31A5, SPATA31A7, SPATA32, SPATS2L, SPG21, SPIDR, SPMAP1, SPMIP2, SPMIP3, SPRR3, SPTAN1, SPTBN5, SRCAP, SRRM3, SRSF5, SS18L1, SSTR4, SSX4, SSX4B, ST7, ST8SIA1, STAG2, STAT1, STAU1, STEEP1, STK24, STRN3, STRN4, STX16, SULT1C2, SULT6B1, SURF2, SURF6, SYBU, SYTL2, SYTL4, TAB2, TAF1L, TAF4, TAFA3, TAFA5, TANK, TAOK2, TARDBP, TAS1R3, TAS2R13, TAS2R5, TAS2R8, TBC1D10B, TBC1D19, TBC1D9B, TBX19, TCEA2, TDRD15, TEAD1, TECPR2, TERF2IP, TFAP2B, TFDP1, TGOLN2, TH, THEM5, THNSL2, TIGD4, TIGD7, TIMD4, TLCD3A, TLCD5, TLE1, TLE2, TLL2, TLR7, TLX1, TLX3, TM4SF19, TMCC2, TMCC3, TMEM102, TMEM108, TMEM135, TMEM138, TMEM150B, TMEM156, TMEM158, TMEM171, TMEM176A, TMEM185A, TMEM210, TMEM218, TMEM219, TMEM235, TMEM239, TMEM255A, TMEM33, TMEM42, TMEM52B, TMPRSS11F, TNFRSF13C, TNFRSF17, TNFRSF21, TNFRSF4, TNFRSF6B, TNFSF15, TNKS, TNNI3, TNNT3, TOE1, TOMM20L, TOP2B, TOX2, TPK1, TRAF3IP3, TRAM2, TRAPPC1, TRAPPC11, TRAT1, TRIM38, TRIM41, TRIM42, TRIO, TRMT2B, TRMT9B, TSC22D1, TSPAN16, TSPAN5, TSPAN9, TTLL5, TTR, TUBGCP3, TUFT1, TXNDC5, TXNRD3, TYR, TYROBP, TYW5, UBA1, UBE2F, UBE2H, UBE2J1, UBE2J2, UBE2L3, UBLCP1, UBP1, UBR4, UBR5, UBR7, UBTD2, UBTFL1, UCKL1, UHMK1, UIMC1, UNC50, UPF3A, UPRT, URB1, URGCP, USF2, USP18, USP19, USP2, USP33, USP38, USP47, USP7, UTP18, UTP20, VAPB, VIM, VIPR2, VN1R1, VNN2, VPREB3, VPS13B, VPS13D, VPS26B, VPS4A, VSIG1, VSIG10L, VSNL1, VSTM1, VSTM2B, VSX2, VTN, WDFY3, WDR13, WDR20, WDR26, WDR44, WDR6, WDR64, WDR70, WDR74, WDSUB1, WFDC5, WNT8B, WNT9B, WWOX, XAB2, XCR1, XIAP, XKR4, XPA, XPOT, YDJC, YPEL5, YTHDC2, YTHDF1, ZBBX, ZBED1, ZBP1, ZBTB3, ZBTB32, ZBTB44, ZC3H7A, ZDHHC18, ZDHHC8, ZFAND5, ZFAND6, ZFHX2, ZFP28, ZFP30, ZFP90, ZFTA, ZFX, ZFY, ZGPAT, ZHX1, ZHX3, ZIC1, ZIK1, ZKSCAN3, ZMAT2, ZMAT5, ZMIZ2, ZMYM3, ZNF136, ZNF142, ZNF180, ZNF181, ZNF19, ZNF215, ZNF229, ZNF23, ZNF236, ZNF248, ZNF256, ZNF277, ZNF302, ZNF304, ZNF346, ZNF354B, ZNF398, ZNF404, ZNF407, ZNF419, ZNF436, ZNF438, ZNF445, ZNF451, ZNF471, ZNF474, ZNF512, ZNF512B, ZNF514, ZNF528, ZNF548, ZNF559, ZNF568, ZNF585B, ZNF619, ZNF629, ZNF630, ZNF638, ZNF662, ZNF667, ZNF671, ZNF680, ZNF74, ZNF747, ZNF772, ZNF773, ZNF780A, ZNF780B, ZNF804A, ZNF814, ZNF829, ZNF839, ZNF853, ZNHIT2, ZPBP2, ZSCAN30, ZSWIM8
